Paper: PMC12729409
Gene lists read by software from the paper's tables and supplementary files (Rummagene). Names were converted to human gene symbols, whatever the organism studied; row order is not kept.

Column: 12967_2025_7424_MOESM1_ESM.xlsx-up_DEGs-Symbol
Genes (75): ABCB11, ABCB5, ACP5, ADGRF1, ADH1A, ADH1B, ADH1C, ADORA3, ALOX15B, APOC1, APOE, ATP6V0D2, C6, C7, CA12, CD300LB, CD68, CFAP61, CHIT1, CIDEA, CISH, DCSTAMP, DHRS9, DNAJC5B, DNASE2B, EXPH5, FBLN7, FBP1, FCGBP, FCMR, FHOD3, GJC3, GPR153, GPX3, HS3ST2, HSD11B2, HTRA4, IFI30, IFNLR1, KCNE1, KCNK13, LOC105369591, LRRC3C, MATK, MFSD2A, MMP12, MMP8, MS4A6E, MSR1, MT1A, MYOZ1, NCAPH, NCEH1, NECTIN4, PGBD5, PLA2G7, PLXNB3, PROK1, RAB42, RARRES1, RASGRF1, RASL10B, RASL11B, RGS1, SDS, SIGLEC7, SLAMF9, SLC16A10, SLC27A2, SLC6A15, SPP1, ST14, TNNI2, TREM2, VWA3A

Column: 12967_2025_7424_MOESM1_ESM.xlsx-down_DEGs-Symbol
Genes (125): AACS, ABCC6, ABCD2, ACACA, ACSL1, ADRA1A, AFF2, ALDOC, AMOT, ANGPTL8, ANKRD30A, ANKRD30B, APLN, APLNR, ARHGDIG, ARPP21, B4GALT6, BBOX1, CCND1, CES1, CFAP221, CHAC1, CLCA2, CLCNKA, CNTN2, CNTN6, COL11A1, CORIN, CPA4, CYP3A4, DBI, DCHS2, DEFB132, DGAT2, DHCR24, DRD1, ECHDC1, ELOVL6, ERBB4, ESM1, FADS1, FADS2, FAM171A2, FASN, FAT3, FCN2, FMOD, GLYAT, GPAM, GRIN2B, H2BC4, HACD2, HP, HPR, HSPA12A, IDO1, IGSF1, KANK4, KCNK15, KLB, KLHL31, KRT16, KRT79, LEP, LOX, LRRN3, LTF, LUZP2, MAL2, ME1, MME, MOGAT2, MRAP, MXRA5, MYEOV, MYH1, MYH2, NICOL1, NNAT, NQO1, OLFM2, OPRK1, P2RX6, PDIA2, PLA2G4A, PLEKHG5, PMEPA1, PRND, PRRT4, PTPRZ1, RIMS2, RIMS4, SAA1, SAA2, SAA2-SAA4, SAA4, SCD, SEL1L2, SFRP2, SLC14A2, SLC15A5, SLC16A12, SLC2A5, SLC38A3, SLC7A4, SLC9C1, SPARC, SPINK5, SSC4D, STC1, STMN2, SULT1A2, TFPI2, TGM1, THBS4, TLE6, TMEM132B, TMEM139, TMEM170B, TMEM182, TTYH1, TUBB2A, TUBB2B, UNC13C, ZFAT

Column: 12967_2025_7424_MOESM2_ESM.xlsx-Supplementary_Table_S2_Lasso_re-Gene
Genes (24): ABCB5, ADRA1A, AFF2, ALDOC, APOE, CHAC1, CORIN, CPA4, DBI, DHCR24, EXPH5, FADS2, FBLN7, GJC3, GPR153, GPX3, IDO1, KCNK15, LOC105369591, LOX, MAL2, MYH1, NICOL1, SEL1L2

Column: 12967_2025_7424_MOESM3_ESM.xlsx-Supplementary_Table_S3_pink-Symbol
Genes (182): AACS, ABCC6, ABCD2, ACADM, ACAT1, ACOT1, ACOT2, ACOX1, ACSL1, ADIPOR2, ADK, AIFM1, AK4, AKR1C3, ALAD, ALDH5A1, ALDH9A1, ALDOC, ANKRD46, ANXA6, ARL6IP5, ATP5F1A, ATP5F1B, ATPAF1, ATPSCKMT, BLCAP, BPHL, CAP2, CARS1, CAV1, CAV2, CCND1, CD164, CDO1, CES1, CHCHD3, CLMP, CLVS1, COQ9, CRYAB, CYB5B, CYCS, DECR1, DGAT2, DHDDS, DHRS11, DIPK1A, DLD, DTD2, DUSP14, ECHDC1, EHHADH, EIF2B3, ELMOD3, ELOVL5, EML6, FADS1, FADS2, FAH, FAM47E-STBD1, FBXL5, FFAR4, FH, FITM2, FMOD, GASK1B, GATB, GCOM1, GHITM, GLYAT, GPAM, GPD1, GPLD1, GYG2, HACD2, HIBADH, HIBCH, HIGD1A, HOXA10, HSDL2, HSPA12A, HSPB8, IDH1, IDH3A, IMMT, INMT, ISOC1, KANK4, KLB, KLHDC8B, KLHL31, LACTB2, LAIR1, LDHB, LEP, LGALS12, LOX, LPL, LRRN3, LURAP1L, MAL2, MAP2K1, MECR, MGST1, MICU1, MMD, MME, MRAP, MRAS, MRS2, MTARC1, MXRA5, MYEOV, MYMX, MYZAP, NDUFAF1, NDUFB5, NDUFS2, NIPSNAP2, NPY1R, NQO2, OSCP1, P2RX6, PALMD, PCCB, PDGFD, PDHA1, PDHB, PDHX, PEBP1, PECR, PEX11A, PEX19, PGM1, PLA2G4A, PLPP1, PMEPA1, PNPLA4, PPA1, PPIF, PPP2R1B, PRDX3, PYGL, QDPR, RAB9A, RETSAT, RGN, RMDN3, RTN3, RTN4, SAR1A, SCD, SDHC, SFRP2, SGCG, SGK2, SIAE, SLC22A5, SLC25A16, SLC25A33, SLC39A6, SMOC2, STBD1, STRADB, SUB1, SUCLG1, SULT1A2, SYAP1, TCTA, TFPI2, TMEM135, TMEM230, TNFRSF21, TPST2, TRIM6, TSPAN3, TUBB2A, TUBB2B, UGP2, UQCRC2, VLDLR, YWHAG

Column: 12967_2025_7424_MOESM4_ESM.xlsx-Up_DEGs-Gene_symbol
Genes (5): ADH1A, ADH1C, C6, GPX3, SRPX

Column: 12967_2025_7424_MOESM4_ESM.xlsx-Down_DEGs-Gene_symbol
Genes (32): ABCC6, ALDOC, ANGPTL8, APBB1IP, COMP, DBI, DGAT2, EGFL6, FADS1, FADS2, FMOD, GPAM, GPX1, HEXIM1, HSP90AA1, KANK4, KCNB1, LAMB3, MXRA5, RASSF4, SAA2, SCD, SFRP2, SSC4D, STMN2, TFPI2, THBS4, THRSP, TLCD2, TTYH1, TUBB2A, ZFAT
